Paper: PMC6425127
Source: Rummagene, which extracts columns of genes from supplementary tables. Genes are given as human symbols even where the study used another organism, and not in the table's order.

Column: etm-17-04-2529.nxml--Gene
Caption: of probability of 0.80. All 309 genes were ranked according to their αadj and **Table II**  The top 5 genes in neuroactive ligand-receptor interaction ranked according to αadj valueTACR3FSHRNTSHCRTR2TAAR8
Genes (5): NTS FSHR HCRTR2 TACR3 TAAR8
